Paper: PMC4174035
Gene lists read by software from the paper's tables and supplementary files (Rummagene). Names were converted to human gene symbols, whatever the organism studied; row order is not kept.

Column: fgene-05-00311.nxml--Experimental_system
Caption: regulation, using a variety of in vivo and in vitro approaches (summarized in Table **1**)  Reported epigenetic changes in the expression of genes involved in cholesterol biosynthesisTreatmentReferenceGeneHMGCSHMGCRMVKPMVKMVDIDI1/IDI2FDPSSQS/FDFT1SQLELSSCYP51A1SC4MOLNSDHLSC5DDHCR7DHCR24
Genes (14): PMVK, NSDHL, DHCR7, DHCR24, MVK, HMGCR, SQLE, HMGCS1, CYP51A1, SC5D, LSS, MVD, MSMO1, FDPS
